Paper: PMC7873857
Gene lists read by software from the paper's tables and supplementary files (Rummagene). Names were converted to human gene symbols, whatever the organism studied; row order is not kept.

Column: fcell-09-630069.nxml--Gene
Caption: and HLHS (Hrstka et al., 2017; Yang et al., 2017; Miao et al., 2020; **Table 2**)  Current iPSC models for studying disease mechanisms of CHDGATA4TAZNOTCH1NOTCH1 UnknownUnknownMKL2 MYH7 NKX2-5TBX20ELNTBX5
Genes (6): GATA4 JAG1 MIB1 NKX2-5 NOTCH1 TBX5

Column: fcell-09-630069.nxml--Variants
Genes (5): ELN GATA4 NOTCH1 TBX20 TBX5
